Paper: PMC6211772
Source: Rummagene, which extracts columns of genes from supplementary tables. Genes are given as human symbols even where the study used another organism, and not in the table's order.

Column: pcbi.1006515.s002.xlsx-Sheet1-Unnamed_4
Caption: only at “group” level, 103 at “family” level, and 111 at subfamily level (see **S2 Table**)  Draft kinome of S. japonicum and some relevant information, including ortholog proteins in S. mansoni.(XLSX)  Click here for additional data file
Genes (42): CDK10, CDK12, CDK4, CDK5, CDK8, CDK9, CHEK1, DAPK1, DYRK1A, DYRK2, EIF2AK4, ILK, JUN, KSR1, LIMK1, MAP2K1, MAP2K3, MAP2K4, MAP3K1, MAP3K13, MAP4K5, MAPK15, MAPK3, MAPK8, MARK1, MSN, NEK10, NEK6, NIM1K, PKN1, PLK1, PLK4, PRKCA, PRKCI, RIOK1, RIOK2, SIK2, SLK, SNRK, SPG21, STK16, ZHX2

Column: pcbi.1006515.s003.xlsx-Sheet1-Unnamed_4
Caption: approved drugs for identified essential kinases and prioritized potential targets list is available in **S3 Table**  Prioritized kinases as potential schistosomicidal targets.(XLSX)  Click here for additional data file
Genes (8): CHEK1, JUN, MAP2K1, MAP3K1, MAPK3, NIM1K, PLK4, ZHX2
